Gene lists read by software from the paper's tables and supplementary files (Rummagene). Names were converted to human gene symbols, whatever the organism studied; row order is not kept.

Genes (1944): BAZ1B, ANO8, ESS2, BACE1, SPI1, NISCH, BAG3, SOCS1, RREB1, AP5Z1, RAD51, FNIP1, APP, GTPBP3, SRP68, INTS4, ZC3H6, ZNF35, LRPPRC, POLR2B, CHMP2B, POMGNT1, ZFX, ID2, WNK3, TMEM245, RAD21, TBC1D16, WIPF3, SOCS7, CDC45, PCDHA11, ZNF275, PLCXD1, CCDC127, RUNDC3B, GDE1, PGM3, NDUFB5, CNNM3, SIRT3, ATF7IP, TPP1, DNAJC10, BECN1, HERC1, ATRX, PPP6C, DDX39B, DUSP19, PBX2, SP1, CHMP1B, DUSP28, CHERP, ZNF585B, ZNF726, CHST6, KLHL15, RNF44, PABPC1, RHOC, KLHL8, JARID2, DNAJB9, EBNA1BP2, SHCBP1, HDAC2, KLHL27, UNC13B, EPN1, PAK4, NCOA3, PTPMT1, XPO6, MAP1LC3B, PITPNB, CDC25B, NASP, TUG1, EMC7, ASPH, PRR13, ZNF560, PNPLA2, GLYR1, BAG4, TMED4, SAV1, MCC, PPP1R15B, SUMF2, EDC3, EXOC8, USP12, CCNG1, RBMS2, RNF187, PCP4L1, SCAMP2, RASSF8, MXI1, ZFAND1, FOXM1, CABYR, GNB2, PIP4K2C, PPARA, H2AC13, MT-CO1, EVI5L, CSTF1, SSX2IP, ZNF317, TUBA1A, SLC4A2, STEAP2, ZNF141, GUF1, HDAC8, IRF2BP1, RPP14, GIGYF1, PHB2, SLC2A5, ATP8B2, ATP5F1B, VGF, DUT, PDE4A, TMPPE, SLC25A16, CCNDBP1, IDS, ISY1-RAB43, DPP8, CRK, HSDL1, CUEDC1, DEGS1, LAMC1, SIKE1, EI24, ESR1, DLL1, ESRP1, BCLAF1, RPS14, RETSAT, CAND1, PNRC2, AGK, ZNF280D, PAPOLA, RHOB, CDC25C, WBP2, SPAG9, PTGES3, WRAP53, GIPC1, CSTF2T, NSUN4, IQCE, UHMK1, NRP1, CLSTN1, PCDHA5, ARHGAP42, PSMG1, GTF2F1, PCDHA4, BLTP2, HAUS3, RTL6, CUL4A, TRPS1, KLF5, GID8, EIF4G1, SVOP, EIF4A2, PCMTD2, ARRDC2, DICER1, KRR1, ZNF12, MT-ATP6, UBE2A, TACO1, CDKN2A, CAPZA1, RNF216, ATP7A, BPTF, BRAF, RPL41, SOCS3, BRWD3, SINHCAF, EXO1, CEP97, CPD, SLBP, SRF, IBA57, RELCH, FNDC3B, SNX9, ZNF652, PLP2, PTBP3, NDFIP1, SPTBN1, PRDM16, TMF1, NUCB1, KNL1, TNIP1, PDP2, RAD54L2, RAB5C, NOM1, PHF21A, SAR1B, CYFIP2, DDX55, GRB2, PRTG, HSP90AB1, KIAA0930, SALL1, RPLP0, IER5, RAB3B, LYPLA1, ENDOD1, ARSB, STAT2, PRORP, COTL1, CXorf38, SERPINB9, RAB11B, MKKS, EIF2B2, N4BP2L2, G6PC3, ABCF1, BEND4, ARPC2, L3MBTL2, HMGB1, DISC1, GIGYF2, SLC10A7, TBK1, FOS, LMNA, TP53RK, DDX1, RASGRP3, MBD2, ZSCAN25, SLC1A2, CDKN1B, ZNF716, PEG10, RACGAP1, KIAA1586, TSC22D3, LY6E, CTRC, B4GALT2, FLNA, FEM1A, EFHD2, DDX6, PEX26, TOR4A, UTRN, ARHGAP5, SEPHS1, GLUL, LHFPL2, PRICKLE1, DHX16, CDH2, CNBP, TBPL1, CA8, SIPA1, CKAP4, NCEH1, DMXL1, GGA3, TIPARP, SLC38A7, LARP1, WDR5B, NANP, CDX2, C19orf12, RPL3, MPHOSPH8, CSK, SKIC8, ZCCHC14, SH3BGRL3, TMEM43, MYC, KLHDC10, BBC3, ADAR, EIF4EBP2, MDH2, SIN3A, SYMPK, RIPOR1, MNT, GTF3C1, PDE4DIP, EEF1A2, TSN, SMS, POLG, MATR3, PHETA2, IER3, GDI2, KCNMB4, CEMIP2, ULK2, MCUR1, CDAN1, UBE2Q1, ARPP19, ATG5, FAM241A, SYNGR1, EAF1, GNAS, ATG12, TIMP3, ARID1A, HACD4, GPAT4, ENO1, STK3, SLC25A46, TTC7B, CBX3, ELF3, VPS4A, PARP2, ZNF426, NAV1, YBX1, PFN1, EIF5A2, UBA1, PDGFRB, ARIH2, DNAL1, TRUB2, SUGT1, THBS1, PGAP1, NUFIP2, FSIP2, STX16, MAP3K2, GDI1, MRAS, PITPNM1, ELOVL1, TNFAIP8, FOXK1, JAK1, PPP1R11, UBXN2B, SLC10A3, MDC1, PCDHA13, SCO1, RPL13, GALNTL6, TMED7, ARHGAP31, SLC2A4RG, BNIP3L, AGFG1, GRN, TCOF1, PTPRF, NDRG3, ESCO2, GAPDH, KIF21B, PRPF40A, FBN2, P4HA2, RRP7A, CAMKK2, GADD45A, CDH3, BRWD1, KREMEN1, GM2A, NKD1, UBE2O, BAG6, BTF3, FEM1C, BCL2L11, SEPTIN8, AP2B1, RNPS1, USP36, CAPNS1, RPL8, HCFC1, PLEC, BRD2, RPS5, DDX3X, PTCD2, KATNAL1, ATXN7L3B, ZNF318, ZCCHC24, U2AF2, SLC26A2, STK4, CTTN, NFASC, LRSAM1, API5, IPPK, NCK1, HDGF, BACE2, GRM3, AMD1, NAA10, COL1A1, CPSF6, AGL, MAPK10, CPT1A, STX2, KIF21A, ZC3H8, PNPT1, PCDHA1, KPNA5, TNRC18, DHTKD1, HERPUD1, MAEA, THSD4, SACK1B, WHAMM, H1-4, PDZD8, ITGB1, NOP2, SPECC1L, RSBN1L, CALR, MEGF9, MMS22L, MCMBP, PPP2R1A, BRD4, MORF4L1, IMP4, PXK, MDM2, RGS5, PDGFRA, H2BC4, DDA1, CBFA2T2, TRIM28, KIF16B, TGFBI, NOP58, OTUB1, SRD5A1, EIF1AX, INTS7, BRAP, DHX57, ABHD3, CBX6, TRIM4, HIF1A, KANK2, ROBO2, MFN2, STAM2, KPNB1, AP2A2, LYRM4, PLK1, TSPYL1, LNPEP, NF1, PRSS8, NFIX, RDH11, HASPIN, RPL18A, LONP2, MYLK, ZNF473, LRRC1, MAPRE2, RNF19B, FAT3, MIEF1, FBXL20, HINFP, TBC1D9, PFKP, GPRIN3, SETD3, SEMA3F, ABCD2, SEMA6D, DENND6A, TMEM120B, DST, GPRASP3, MRM2, TFRC, SETBP1, GSR, MAGI3, CHST12, FLNB, ILKAP, IRS4, PNISR, MUC1, RFFL, TTR, ZNF641, AHR, TLE3, JAM2, ERBB4, CLUH, SBF1, TWIST1, MRPS23, GSK3B, SMARCD1, PLEKHA1, CMBL, TRAF4, PDK1, UMPS, ESPL1, FDX1, SLC35B3, DDI2, STAT5A, PALM2AKAP2, SKIL, ATP11A, PKP2, ZBTB7A, PRR12, FRMD4B, GPR107, C5orf22, WDR70, DDAH1, PPP1R8, AIMP2, SPCS3, SPATS2L, MAP2K6, NMNAT2, NUDT2, KIAA2013, SEC23IP, TPI1, KHSRP, NAA30, CRLF1, LRP3, ALDOC, PDPR, DDX54, RAP2A, UNK, BAIAP2, ITPRIPL2, MED26, MGMT, PIM3, TGFBR2, CTSB, RAPH1, TENT4A, SPTSSA, GART, ZYG11B, C1GALT1C1, TC2N, TOR1AIP2, SIRT1, LRRC57, ADSL, FBXW11, FLVCR1, EEF2K, OLR1, NCKAP5L, ADM, APEX1, RPL11, UNC13A, UBN2, ZZZ3, SPRED3, E2F3, PALB2, RPL28, BKGD, XPOT, TICAM1, AFF2, LDHA, RNF20, ARL5A, KIF1C, MYO1C, SCAF4, ATP5F1C, POGZ, CGNL1, KIF3A, PHF20, ABHD4, ZNF704, PEDS1, TXNIP, NMNAT1, P3H1, RSL1D1, ASPA, HNRNPC, ARF1, HMGN2, CHMP7, DLG5, PLIN3, STAU1, GNPNAT1, NUCKS1, ZNF662, NXPH4, HECTD2, MT-CO3, LZTR1, AKR1B1, PCDHA7, ATXN1, CNN2, RHOA, MACC1, ZBTB37, SELENON, ATL1, MAPKAPK5, TP53, RPL37, COLEC12, TRRAP, PXDN, TSC22D4, USP5, LMTK2, PRPS1, NFE2L1, VANGL1, GNA12, FGFR1, LDLRAD3, MRPS16, SLC39A14, KLF6, RANBP3, TMCC1, RAB13, ANO5, NFATC3, SGTA, MED28, NACC1, NFIC, KPNA6, GEN1, ZNF805, UBE2J1, KDM4B, ADRM1, CRCP, ZNF609, GSN, AP1B1, SMARCA4, POGLUT3, SLC25A3, RMDN3, NOAZFP, PEBP1, CISD3, THAP1, TTYH1, PPTC7, RPL23A, SLC66A2, GALR1, SLC27A1, BCL7A, CDCP1, UTP6, RLIM, REEP3, COG5, CCDC142, MTHFD1, CUX1, LIFR, FOXO1, DCPS, USP10, CREB1, PARVB, H2AC8, ZKSCAN8, SUPT7L, HELZ, ZNF224, NECTIN1, ZEB1, COL3A1, GARRE1, CD34, AQP3, BLCAP, ASAP1, COX10, TP53INP1, EEF1A1, GFER, HNRNPA1L2, SAT1, MINDY1, MSN, PTPRG, KMT5A, LIPA, DUSP2, ADAMTS6, GPX1, SERPINH1, AVL9, ZFP30, CAD, BACH1, ELMOD2, PLXND1, FOXP4, DHX15, PTPN3, UCK1, UQCR11, TNRC6B, PPP1R12B, NEURL1B, IGF2R, F11R, TMEM115, FOXP1, ACOT9, KDM6A, HAPSTR1, PDPK1, DESI1, CTNNA1, TCF3, IGLL5, NUDT19, POLD3, SLX4, NONO, C6orf89, PIGP, POU2F2, HDAC7, NUP205, PIK3R1, DCXR, BTG2, COL12A1, PACSIN2, SDC1, MIER3, HP1BP3, MX1, GCN1, FAM234B, WASF1, TRIM2, BCL6, VIM, AP3D1, USH1G, FAHD1, TMEM127, PGAM5, SCAI, SKI, SMC5, CXXC5, AP1S3, TNKS2, TMOD3, NFAT5, MYOM2, TUBB2A, MOCS3, OGT, SFT2D2, CCAR2, UCK2, ADIPOQ, MARCHF7, SH2B3, TLE4, CLIC1, MRRF, ZNF598, CTCF, POU2F1, LEPROT, CSNK1E, SLC7A11, CCSER2, AKT2, MSMO1, FANCG, FERMT1, ZNF793, CYB561D1, AGPAT2, MRS2, VDAC1, PLAA, GTF2E1, OTUD4, CASTOR2, ACVR2B, COLGALT1, KDM4C, MYOCD, DCPH1, SRSF2, RAB1A, CHRAC1, MAT2A, CCNB1, COQ10B, ID4, EXTL3, MT-ND2, PDF, NUP155, KCNA5, MSANTD3, TNFSF14, CDK12, DENR, XPC, ZYX, TPD52, ZNF708, OSMR, LGALS8, ATG9A, STMN3, GSK3A, PSME3, PRPF38A, ABHD17C, UFC1, XPR1, ADD1, RDH10, LPP, ENTREP3, ZNF407, SIAE, QARS1, FKBP1A, NUP35, RPL4, RPS6KA4, KCTD15, TSPAN14, SLCO4C1, JADE1, PLEKHG2, EIF3K, MAP1B, PLEKHM2, PPM1K, ADAM12, BNIP2, GNS, SPRY1, PLAAT3, TNS4, CEP20, YRDC, PCNP, STAT5B, KMT2B, PRKAA2, LCOR, UNC5B, RCC2, CEP89, CCT3, TUBB, PRR3, YWHAB, PRKAB1, B3GALNT2, SET, ARL8B, CYB561A3, TJAP1, HIVEP3, UBTF, NDUFB10, UBE2N, GALNT3, SRGAP1, LYN, EIF4A1, GLI2, RAB22A, TUBA1C, CCND1, TRIM14, PKNOX1, INSIG2, R3HDM4, TMEM168, SETX, YWHAZ, RNASEK, KIT, MEX3D, TIMM8A, TSPAN7, SLC6A9, SMU1, SNAI2, ELAVL1, NOB1, ABCC5, CSDE1, STARD13, CS, LDLRAP1, IRAK1, VPS13D, DNAJA4, COPA, KXD1, USP25, F2R, UGDH, TLNRD1, PELP1, DDX3Y, USP37, ACTR1A, PPIB, LARS1, NIN, RPS2, MAP3K9, MTFR1, CDC14B, ACTN4, LDHB, ZNF850, CCPG1, LIMS1, RNF141, RITA1, EIF1, FARSA, STYX, MARK2, SDF4, ATP5MC1, IPO7, SMARCA1, RPS24, GPR180, DKK1, CDKN1C, HMGXB4, ATXN3, EPHA7, TRIM33, KIF1A, PCLO, HEATR5A, TEX261, GRIN2A, CBX8, APBB2, PFAS, ERP29, AMOT, C19orf47, ARF4, HSPA4L, SYPL1, NDUFS1, ADA2, PTPN14, IREB2, TRMO, MRPS2, LYSMD1, ARL6IP1, SEPTIN2, TECR, AGAP1, USP21, URB1, SNX4, ZFP1, RPS6KA5, PLEKHB1, PLPP6, GDAP1L1, MT-ND4, RFTN2, CAMK2A, IFNAR1, BCL2, ZNF623, RANBP6, DDX19A, TNFRSF13C, SMYD4, RWDD1, PGGHG, RASSF1, PNPLA6, MGRN1, GPBP1L1, MANEAL, GALNT2, PHLDB2, MRPL46, HMBOX1, RAD18, HES1, SMOC1, FN1, PLD3, NFYA, FICD, INTS3, CANX, PAFAH1B2, SPRYD3, AKT3, CTDNEP1, LRP2BP, MAP3K3, SBNO1, NR1D2, MN1, SON, MYH9, STX6, SSR1, BRIP1, ASXL2, EIF3D, UQCR10, CCDC71, TATDN3, RBM33, FXN, PHF8, SLC25A36, ZNF571, ATF3, LSM3, ZNF451, MYBL1, HNRNPA0, MRPS14, HDAC4, CREBZF, NTMT1, PURB, MYADM, EREG, GBA2, MDM4, PTPRE, TBCCD1, CNOT1, GAPVD1, BRD1, GRB10, TPM1, PIGW, TMED10, MAP3K8, TGIF1, AGO2, GPR155, USP22, GPKOW, ETS1, STARD7, C22orf39, CRIM1, PGRMC1, ATP5MC3, CYP1B1, YOD1, GLP2R, TFAP2A, FUS, PLOD2, HOXC10, HBP1, SOX11, RTL8C, RUNX1T1, ATP2A2, RAB8B, TM9SF3, DERL2, REEP4, UBC, NTRK3, DOCK11, GNAI2, SLC66A3, SATB2, TIAM1, OPA3, MAPK7, MLX, FOXRED2, PPP1R9B, MGAT1, RAD23A, DSE, CERT1, TRMT13, H2BC5, MAFK, TAF11, KEAP1, GATAD2A, CISD2, PRR14L, TSPAN13, MEX3C, MIGA2, PDCD10, KIF3B, REST, E2F7, NUP210, MARVELD1, PTBP2, SLC9A1, ACTB, PRRC2A, TOMM40, FKBP4, ZBED3, ZBTB46, RDH13, SMC1A, VAMP8, DCUN1D5, ARHGDIA, CALU, PELO, ZBTB5, ZNF548, TTLL12, ANAPC1, RBM28, SPRY4, ANXA1, PYGO2, CHIC1, PACS1, SRRM2, PCDHA3, MKX, PAPOLG, ERC1, PIP5K1A, PCDHA12, PRRC2B, TNPO2, MT-ND1, ADGRL2, SPARC, HYOU1, PAIP2, NAA50, TNKS, CDC5L, TANGO2, TBX2, TMEM170A, AP3M1, STMN1, SRPRA, RHOH, HM13, UHRF1, SEC16A, ALDH1A3, COL9A2, PPP1R14C, IFNLR1, SLC7A2, MTX3, CENPO, PPP4R2, CDC27, XPNPEP3, RAB7A, BMPR1A, RB1, CEP43, OPTN, TRMT2A, MEX3A, SLC7A5, TRIM59, DSP, PPIA, PTCHD1, NMT1, ILRUN, GNL3L, SAMD4B, ASXL3, PRRX1, APOL2, JADE2, NOTCH1, LMNB2, TBC1D24, NDUFA5, KDM6B, ANP32B, ILK, FBXW2, LIMD1, NSUN3, HMGCLL1, PSMC1, TCEAL1, TAOK1, EFNA1, TXLNA, KRAS, FOXO3, EOGT, ADCY9, CHP1, MARS1, KLHL36, RBM6, TSPAN17, EDEM3, PIN1, NCK2, PAK1, ZFP3, SURF4, ACAA2, FLCN, RNF11, HIC2, PDXK, MBNL1, TENT5A, CPEB4, VAV3, TMBIM6, MAP7, SRSF7, ACAT1, CLIC4, NUF2, PSMD11, NUP153, SPNS1, PRKAA1, OAF, EFCAB14, SCML2, SCD5, POU3F2, KPNA2, HECW2, GNE, TCN2, COX15, PRKD2, SF3B3, PDK3, EIF4G3, FRMD8, BOD1L1, HSD17B12, CERK, FSTL3, GPN2, RPLP1, HMGA1, MLLT1, PCCB, DVL2, TSR1, TMEM14C, CDK16, SNTB2, CKB, HLA-E, TPM3, SLC9A7, SANBR, ACSL3, TRAPPC2B, TOB2, PCDHAC2, VPS37C, SRGAP2, SLCO3A1, DAZAP2, TSC22D2, CSNK1G2, PPIL4, SOD2, NCKIPSD, PHF12, RBM4B, MT-CO2, LYPLA2, ATM, ZNF256, RACK1, FSCN1, NARF, JPT2, FASN, TRPV1, MECP2, DFFA, CARD19, RYBP, SEMA4G, RPL15, HOXB5, USP46, TTC39C, RASA4, GUCD1, NKAP, OGFR, PHAX, ZDHHC24, GET4, TUBA1B, RNF146, FAM171A2, ZNF619, ALG9, TSC2, HMMR, FBXL19, NOP9, YY1, C6orf62, ZNF236, ZNF154, NDE1, ABCC1, EVL, RAB3C, PDIK1L, MXRA7, SF1, INTS10, CCSAP, YWHAE, CSNK2A1, CDKN1A, LRP1, NARS1, TMEM109, NES, CRLS1, FOXE1, SLC38A2, CEP55, C6orf132, GGCX, METTL2B, PLCXD3, ZFP14, UTP11, PRKACA, IGF2BP3, RAP2B, FZR1, GJC1, RPLP2, ALDH18A1, WDPCP, PLXNA3, SMIM19, EPAS1, WDR45B, NBEA, LAT2, AARS1, ASB6, HSP90B1, TOMM20, SUMO2, DYRK1B, NFKB1, PXN, TMEM131L, EMC1, ANXA11, RNFT2, BAZ2B, ATXN2L, NIPA1, PKM, ZMIZ2, RESF1, ARL15, IDE, DNAJB6, ESF1, OTUD7B, PPDPF, MMP2, CRLF3, PRX, PCDHA10, UTP4, CHSY1, GNPTAB, POFUT4, CD44, FAM162A, ACOX1, CCN1, RPL7A, ABL1, FBRS, USP28, SRSF1, NEDD4L, NR6A1, ACIN1, DYNC1H1, TRAF7, SMAD3, SSBP2, SACK1H, EIF4E, THBS2, ACBD5, BNIP3, SLC35B4, ANKRD28, ONECUT2, RCOR1, RABGAP1, APOL6, KCND3, VPS37D, WEE1, ATP5MF-PTCD1, FMR1, IL6, DGKE, DCK, LGALS3BP, C3, GRK3, DUSP18, SYNGR2, HSPD1, CBX5, PRDM1, MARVELD2, CDH6, WASF2, MED13, ZNF556, PCDHA6, UBE4B, GTPBP10, SCD, TRAPPC2, MIEN1, TAPBP, PABPN1, NBAS, KCTD21, ZMYM3, DDX24, ST13, TGOLN2, LOX, NT5DC2, TAB2, XRN2, PRKCI, APOBEC3F, ZNF385A, SMC2, SMC4, NPTN, PCGF3, CPA4, COL5A1, SLC30A7, PAK3, PA2G4, ARID5B, ZNF460, NCS1, NOTCH2, ATP6V1E1, TESK2, CHORDC1, NHSL1, SPRING1, EIF2S3, RRP1B, GATA3, PSMB2, MLF2, MTMR10, PHC3, TOR2A, TRIR, SIAH1, APOE, G3BP1, TBL1XR1, MMACHC, PTPA, KLF2, MTG2, VPS8, CEBPD, BICD2, SLC25A44, KMT2D, ATG10, FEM1B, TDRKH, ABCF2, CYP20A1, SPAG5, ANKRD52, TUB, COX19, SERP1, KIAA0319L, APAF1, VASP, IRGQ, ATMIN, AGO3, AGPAT3, MTA1, ATP11C, FKBP14, POLR2A, H2AX, ACADSB, CAPN15, RIF1, MTHFD2, RBM39, ENTPD5, ZDHHC3, TM4SF1, DIDO1, SH3GL1, EIF2AK1, SPOUT1, EIF3M, NPTXR, METTL14, AP2A1, GAK, IP6K1, ARNT, GATAD2B, SFN, TFE3, PTDSS2, VEGFA, ZBTB33, PNN, ADH5, TRAF6, MKI67, PCDHA2, FNBP1, ENC1, SNX27, PANK3, TRAK2, PAGR1, NCBP3, TIPE3, MED29, CACUL1, LRRC58, EP300, E2F2, NOS3, PIGC, ATXN7, WIPI2, CLCC1, ZNF8, ZNF212, LDLR, IRF2BP2, RBBP8, GTF2H3, PXMP4, PRKD3, ERVMER34-1, SRM, RPS15A, NCOR2, RAF1, ZNF696, NCAM2, GABRB1, QPCTL, PEX19, TMEM91, CHMP3, PHC2, ZNF787, ENG, LTBP4, TMEM248, ZSCAN22, STAMBP, LINGO2, RBFOX2, ATP6V0E1, SENP5, MAP2K2, TACC3, WNT7B, NRXN3, VPS53, GFOD1, ARHGEF2, PIGO, HNRNPD, ARHGEF18, MED17, FUT8, LASP1, KIF1B, SECISBP2, DNTTIP2, AP3B1, AMOTL1, FECH, RAI1, PPP1CA, OCRL, PDRG1, RECK, NECAB3, MTOR, TFPI, EPHA2, REXO1, ARHGEF10, MED15, FARSB, SPRED1, CEP57L1, ZNF557, CERS2, HEXA, STX7, PLEKHA6, SYAP1, ANKRD12, MINK1, PEAR1, TYRO3, OSTF1, RAB33B, ANAPC5, TMEM33, PIKFYVE, CDK9, LGALS3, SF3A1, AKT1S1, GJA1, RUNX1, PCDHAC1, ARRB2, HNRNPA1, CASP3, ATN1, NCR3LG1, SREBF1, MIDN, ARID3B, PI4K2A, MICB, FAM53C, FBXO28, CCNY, BCL2L1, SMCHD1, UGGT1, GREM1, MT-CYB, RTF1, MRPL34, CDH1, SLC25A1, PIGB, ATP6AP1, DDX23, SERPINA3, NKIRAS2, PTX3, AKAP6, PCDHA8, MID1IP1, PSMB5, EPB41L1, CHD5, CAMKK1, STIM1, ZNRF3, NFIB, SGMS1, ANKRD50, BMF, ZNF584, CALM3, FOSL2, ATP6V0A2, GPRASP2, CTNNB1, RHOBTB3, SBK1, BCL10, BRIX1, PTPRK, PTEN, CNOT6, ERO1A, TADA2A, STAT1, SETD1B, NUCB2, AGO1, LIF, NOA1, ABLIM1, PHLPP2, ZNF282, HMGA2, IGF1, ZEB2, DENND2C, MAST3, ZNF490, SYT7, CIAPIN1, NPR1, AMMECR1L, CLSPN, CYB5R3, ZNF221, MDFIC, TMEM64, ICAM1, KLF9, RAB34, DNAH9, ANKFY1, H3C7, PRRC2C, CDH7, VGLL4, PGPEP1, EVI5, POLR2L, SENP2, SNRPD1, KCNJ2, VKORC1L1, CDK6, TRPM7, ZC3H12A, TMEM41B, ATP1A2, DDX17, MYLIP, LRP6, FBXL18, SHLD2, IPO9, NUCLEOLIN, ACTG1, ZBTB20, NDEL1, PPP2R2A, RHEB, SKP1, MINDY2, XRCC6, COX6B1, ITPRIPL1, RNF4, MTSS2, RNPEPL1, DVL1, FGF2, CXCL12, ERI3, ARHGAP39, SERAC1, C15orf40, CNRIP1, ARL8A, EIF4G2, BTLA, PDGFA, SORBS3, ELP3, UQCRB, CCT6A, ZNF264, PLPP1, TMEM192, SLC30A4, HIVEP1, DTX3L, SCAMP4, PYGB, SLC35D1, RIMS3, SOCS5, RAN, TXNDC5, INKA2, SYNE2, NFYC, TBC1D22A, PDCL3, TRAF3IP2, BCR, ZBTB4, GPS1, LMBRD2, DHX33, RPL22, C8orf33, USP1, SNAPC3, SYNE1, SLC71A2, SLC25A33, ATXN2, TMEM132B, DNAJB14, SRCAP, DKK2, MICAL2, IFNGR2, PEX1, GNPTG, ATL2, CCDC43, PLAGL2, DDIT4, HECTD1, TMEM11, KIFC2, RRP36, RPS6, ZCCHC3, KCNK10, ZFP91
Column: Datasheet1.xlsx-S7-Unnamed_1

Genes (1935): TRAF4, CDH6, EOGT, WRAP53, RACGAP1, PLEKHB1, EIF5A2, CCNDBP1, PDK1, GRK3, TRIM2, TP53RK, CEP43, ESCO2, NDUFB5, DDX6, CDCP1, C15orf40, RPL28, SMC4, KIFC2, NDFIP1, AGK, SLC35D1, BCL7A, ZFP91, IP6K1, FSCN1, MFN2, WNT7B, ZFP30, INTS3, NFYA, HECW2, UBE2O, GJA1, AQP3, DNAJB14, TBC1D16, PRDM16, VASP, IBA57, NOTCH2, NUFIP2, IRF2BP1, DCPH1, TXLNA, LRPPRC, MAST3, USP37, TATDN3, SNX4, SEC23IP, RNF187, TSN, ADA2, MORF4L1, CNNM3, GREM1, HASPIN, SCAMP2, VPS13D, EIF4A2, FAM171A2, XRCC6, ZNF460, ADGRL2, ATP5MC3, MIEF1, CCT3, MYH9, FBRS, PLEKHG2, PRSS8, PXMP4, NAV1, SKIL, HMMR, PRKACA, MUC1, LARS1, BTG2, MBNL1, SEC16A, ATG5, IER5, PAPOLA, CDAN1, RAPH1, MDM4, SBK1, MTG2, RPL22, MED17, ASPA, RECK, PPP2R2A, EPAS1, CBX3, NUDT19, SLC25A16, IPO7, ID2, AP2A1, ZNF726, RIMS3, DICER1, SF3A1, H2BC5, CPD, BRWD1, KIF16B, DVL2, HIC2, RRP7A, TLE4, DUSP18, TBK1, POU2F1, PCDHA5, CCNY, PTGES3, PDCL3, SAR1B, CAMK2A, SERPINB9, ZNF407, UNK, CEP89, NKD1, RAB3B, KIF3B, TRIM28, SUMF2, ATF3, PLEKHM2, SPTSSA, MYLIP, FOXRED2, GARRE1, GNS, MCMBP, UTP4, CHD5, RBM28, SPRY1, TRAPPC2B, SLC35B3, KIAA0319L, PCDHAC2, TSC2, CYP20A1, RNF141, BCL6, EPN1, SAV1, SEMA4G, MKX, PDXK, MNT, UNC13B, PDE4DIP, CXorf38, AMD1, LOX, LMNA, BRWD3, KREMEN1, UQCR11, GEN1, BAG3, ATP6AP1, TRAPPC2, MEGF9, TP53, ARID5B, SLC25A33, HP1BP3, UMPS, ZNF8, TMEM245, CHRAC1, NUDT2, SPI1, ZNF716, BACH1, URB1, N4BP2L2, PNPT1, CDH2, TRIM14, MYBL1, SNAPC3, MRS2, SYNGR2, ARHGAP31, ARL8B, CTTN, C6orf62, SMIM19, PEAR1, TLE3, PPIB, PLIN3, TRIR, VPS37D, DDA1, BCL2L11, ILKAP, TMF1, PSMD11, SSX2IP, NUCB1, SELENON, AIMP2, EREG, SPECC1L, DAZAP2, PRKD3, COL5A1, ERI3, UGGT1, KIAA0930, CEBPD, UBC, ABHD17C, CPT1A, TLNRD1, RAB11B, RLIM, BNIP3, PCDHAC1, THSD4, RPS14, TYRO3, FKBP14, SLC2A5, BRD1, LRP2BP, IGF1, FBN2, FBXL18, EIF4E, CS, OTUB1, PIP5K1A, SACK1B, SRF, SPRYD3, GPRASP2, NOP58, LY6E, TSPYL1, DHX33, DCK, TRIM4, HMGN2, LNPEP, SOD2, BCL10, ZC3H8, L3MBTL2, PPIL4, DUSP19, TIMP3, BBC3, ATL1, COL3A1, BAG6, MTOR, VPS53, LPP, PRR12, ZFP3, AP1S3, STAT1, PRPF38A, PLXND1, APOL2, MMACHC, RNASEK, TMEM41B, SOCS1, CYP1B1, SLC6A9, UGDH, IPO9, AGO3, OTUD7B, ZDHHC24, MBD2, PGAP1, NR6A1, ZNF317, FLNA, LMTK2, HSD17B12, ACVR2B, CRIM1, IFNLR1, ATG10, GGA3, LAMC1, KRAS, PELO, NBEA, PCDHA1, CNN2, ZCCHC3, FKBP4, SYAP1, CBFA2T2, CNBP, AGFG1, SPARC, PLPP1, PTPRE, SPRED3, CHST6, ZBTB37, EIF4EBP2, KCTD15, TUBA1C, UHMK1, DDX1, STX7, PANK3, NCK2, RASSF8, GNL3L, HDAC7, DDX54, BRAF, SEMA6D, SIKE1, TANGO2, PHLPP2, ACTG1, PYGB, INTS10, MARK2, MAFK, EPB41L1, MRPL46, ENC1, TFPI, ZNF623, SLC10A7, SAMD4B, RDH11, PCDHA3, CDC27, UHRF1, RPLP2, CRLF1, MARS1, ATXN1, SINHCAF, TTR, COG5, RAD18, JARID2, ACOX1, TRAK2, MKKS, MINDY1, EVI5L, PGAM5, VAMP8, WIPF3, FZR1, VDAC1, FAHD1, RAD21, EIF4A1, RFTN2, TCEAL1, IGF2BP3, AKT1S1, PRTG, GPR180, CAPN15, KCNJ2, SERAC1, PNN, ZFX, MN1, SNRPD1, WASF1, PRR13, SHLD2, TUBB, SLC38A7, BRIX1, VPS8, XPOT, PPP1R11, U2AF2, SRPRA, HERPUD1, PRKAB1, DIDO1, NPTXR, LIPA, ATP6V1E1, ZNF805, TENT4A, B3GALNT2, PI4K2A, SOX11, PRRC2A, NBAS, FOS, RPS6KA4, SRCAP, SGMS1, PDRG1, CALM3, PDF, CUEDC1, DLL1, APEX1, TMED7, NCS1, TMEM131L, PDE4A, SMOC1, TTC39C, HDAC2, SERPINA3, CDK9, RPL23A, EIF2AK1, MID1IP1, ERC1, ANO8, SOCS5, H2AC8, BICD2, PPP2R1A, SIPA1, PDPK1, TOR2A, TAF11, CDKN1C, DFFA, NOM1, ACSL3, CMBL, DDX24, TRAF6, MAP2K6, YOD1, ARHGAP42, UQCR10, KIT, SEPTIN8, NMNAT1, FAT3, CERS2, NCBP3, PRPS1, IREB2, LRRC58, BCL2, TNRC18, NTMT1, TMBIM6, CKAP4, SLC38A2, CISD2, GDAP1L1, TMEM168, XRN2, TPD52, RPL41, ESF1, CTNNA1, MSANTD3, KLHDC10, TICAM1, KLF6, STK3, RPL13, PCDHA6, AMOT, PPM1K, SLC2A4RG, TEX261, AGPAT2, ACBD5, ENG, SETX, DDX39B, ATP8B2, ZNF560, ASAP1, RHOA, LDHA, NOAZFP, MIEN1, ATP5F1C, MTSS2, ZNF662, ANP32B, IGF2R, CXXC5, E2F7, MTA1, RPL3, PXN, ZNF704, CXCL12, TIPARP, GTPBP3, SEPHS1, GNPTAB, GSN, LARP1, API5, RAP2B, RNF20, NAA50, BEND4, RPP14, MED13, HMGA1, GFOD1, ZNF221, RHOB, ZC3H6, SNAI2, PLEKHA1, KDM4C, ZNF556, KDM4B, PALB2, MDC1, PRKAA1, EIF2B2, TGOLN2, SKP1, SCAF4, ZCCHC24, TUBA1B, OTUD4, RPL18A, IRAK1, NDUFB10, ULK2, CPSF6, TMEM192, SYPL1, RPS5, RHOBTB3, NRP1, DDX3Y, GRN, SUMO2, DSP, SECISBP2, ZNF385A, SLC35B4, CYB561D1, CNRIP1, NFE2L1, DTX3L, MTX3, EXTL3, TAB2, NTRK3, CHST12, PACSIN2, TCN2, SH2B3, CEP97, HNRNPD, MINK1, ANAPC1, RAB5C, USP28, TNFRSF13C, PA2G4, CLIC1, SLC4A2, EVL, ADAR, FOXK1, VAV3, RASSF1, ANXA11, STAT5B, CRLF3, USP36, PTPRK, TJAP1, EFCAB14, MIDN, HSP90AB1, EIF1AX, RNF44, PCDHA13, ZNF793, TNFSF14, SPRING1, FAM53C, KPNA6, LDLRAP1, H2AX, CHIC1, BNIP3L, B4GALT2, HSPA4L, PRPF40A, MICB, PAK3, MACC1, FLVCR1, SENP2, SMARCA1, SLC66A2, USP22, SRGAP1, DOCK11, SLC30A4, STAT5A, TBCCD1, CDC25B, PDP2, COL9A2, RNPEPL1, GAK, ATP6V0A2, GPKOW, SYNE2, SUGT1, RUNX1, P4HA2, HINFP, LIMS1, RBM33, KIF21B, RNPS1, ILRUN, GAPVD1, PLOD2, PPDPF, RTL8C, ACIN1, CCDC142, CALU, HMGCLL1, QARS1, NUP153, SERPINH1, RNF216, PAPOLG, PHB2, DNAL1, UBE2Q1, TFE3, ARRDC2, MAGI3, SLC7A11, ZYX, FECH, STARD13, PBX2, PIGP, SSBP2, CLCC1, ZNF318, AFF2, SYT7, AMOTL1, XPO6, ITGB1, IDS, ZNF212, ATG12, PAK4, PLCXD3, ACADSB, PRRC2B, DEGS1, ZNF557, GTPBP10, ZNRF3, GPBP1L1, ZNF571, SLC27A1, SRSF1, GPX1, RDH13, ISY1-RAB43, GALNTL6, EEF2K, BKGD, COX19, TMEM120B, NFAT5, FBXW11, TFAP2A, KIAA1586, PLXNA3, SNX27, LGALS3, DUT, NFASC, TMEM33, SRRM2, THAP1, MAP3K8, FEM1C, ZNF224, GSR, HCFC1, FNIP1, RAB34, RBMS2, CTNNB1, ACTR1A, BNIP2, FOXO3, CGNL1, BPTF, P3H1, MYADM, PHC3, RWDD1, ANXA1, MXI1, ABCF2, DSE, SRSF7, DHX15, ZNF473, TMEM64, GGCX, ZNF154, PPP1R15B, ARL15, METTL14, MAEA, FOXP4, SYMPK, NCOA3, HYOU1, PHAX, TMEM109, INKA2, CEMIP2, USP1, POMGNT1, PRKCI, TENT5A, HMBOX1, PRRX1, SF1, LZTR1, GM2A, SRP68, RPL15, ZBTB7A, PABPC1, H2AC13, BRAP, SMAD3, HMGXB4, MLX, C22orf39, CAND1, SLC9A7, INTS4, PKP2, PIGW, PITPNB, RASGRP3, TP53INP1, PAFAH1B2, PIM3, GUF1, NFIC, SIAE, RAD51, STAM2, FBXO28, CRCP, MTHFD2, RHOC, C19orf12, HMGA2, DNAJB9, PTPN14, MYOCD, PPIA, BRD4, ARIH2, SNTB2, FSTL3, HNRNPC, CLIC4, RPL8, WHAMM, GALR1, TAPBP, NSUN3, PFAS, TGIF1, KCND3, PGGHG, ATP11C, MSN, CSTF2T, CARD19, NAA10, MED15, SLC26A2, NUP205, MAP1LC3B, FUS, ZNF585B, MAPK7, SMCHD1, BRIP1, FOXE1, CSNK1E, GLI2, ZYG11B, HM13, SCD, TPI1, ADAM12, AARS1, ID4, CDX2, OPA3, KPNA2, ENO1, GADD45A, TMPPE, RBM4B, TOR1AIP2, NFATC3, EIF2S3, SPRED1, LDLRAD3, EEF1A1, TOB2, PFKP, FLCN, MTMR10, ZNF548, PCDHA4, SLC9A1, NARS1, CSNK2A1, ARNT, PPARA, RGS5, PHF21A, RAD23A, TUBB2A, COX6B1, SMC1A, PYGO2, CALR, DCXR, PXDN, ZBTB4, HDAC8, GIGYF1, SH3GL1, GBA2, TIAM1, LYPLA2, EFNA1, SCD5, CEP57L1, ASB6, TIPE3, GPR107, AKAP6, SLC30A7, RPL7A, PRORP, LYPLA1, DNAJB6, SERP1, YWHAZ, SET, TCF3, GPR155, TMEM115, DNAJC10, BLTP2, APBB2, SRM, ZNF451, TXNDC5, ABCD2, ZNF282, SLC25A3, TRAF7, CDK6, DHTKD1, EPHA2, SREBF1, TSPAN7, ZFP1, PHETA2, TTYH1, C6orf132, CANX, MRPL34, TBPL1, CHSY1, TACC3, NFYC, SIN3A, SUPT7L, ARHGAP5, CTRC, FOXP1, KCNK10, NFIX, LCOR, RASA4, ALDH1A3, ZDHHC3, YBX1, GTF2F1, HAPSTR1, LGALS3BP, IER3, RAD54L2, PRKD2, IGLL5, TNS4, F2R, LTBP4, TPM1, SPTBN1, TBL1XR1, COL1A1, EIF4G2, SRGAP2, MED29, MED28, PCDHA8, FANCG, CERT1, RBM39, GLYR1, RPS15A, BAZ2B, C3, MAP2K2, INSIG2, GSK3A, HLA-E, R3HDM4, HOXC10, ARHGEF2, CREB1, PPP1R12B, NUP210, TNPO2, FERMT1, SGTA, FICD, NASP, DNTTIP2, NR1D2, RAP2A, PRDM1, POU3F2, EBNA1BP2, CRK, CDC5L, LHFPL2, ZNF787, PGM3, RAB22A, TMEM248, HBP1, ATP1A2, IMP4, SORBS3, G3BP1, DKK2, BAG4, CEP20, ZNF652, PHF8, TRRAP, GET4, AP3B1, MRRF, TRUB2, SP1, HSPD1, NOTCH1, GLUL, PTPMT1, GPRIN3, MLF2, ERO1A, ALDOC, GPRASP3, NCOR2, MRPS14, AP3D1, EVI5, SDF4, PIGC, EFHD2, MINDY2, DKK1, EPHA7, TGFBI, ENTPD5, APOE, DENND2C, TAOK1, PTPN3, ZNF598, MX1, CSNK1G2, POU2F2, FDX1, ICAM1, WEE1, NMT1, CHMP3, PTDSS2, KLHL27, LRP3, FARSB, SBF1, TRIM59, UBXN2B, EAF1, RBFOX2, CDKN2A, EIF3M, IRS4, NDUFA5, CDK12, PPP1R8, DDAH1, CCAR2, GDE1, ACTB, NACC1, ZNF619, LSM3, RELCH, TADA2A, RSL1D1, PIGO, TRMT13, SMC5, ESRP1, RNF146, H3C7, PITPNM1, ASXL2, NDE1, DCUN1D5, PNISR, CDH1, JPT2, ELMOD2, TNKS, PPP1R9B, PTCD2, SHCBP1, RAB3C, HIVEP1, TWIST1, AP5Z1, ADAMTS6, JAM2, TPM3, PPP6C, UCK1, MECP2, ZNF609, MAP3K3, STAMBP, CHMP2B, FOXO1, MRM2, PDGFA, ESR1, KIF1C, EIF4G3, GJC1, NIN, MYC, TMED10, KCNA5, SNX9, ABCC1, UNC13A, STAT2, DESI1, TSPAN14, GPAT4, GNA12, TSPAN17, ARL6IP1, DHX57, TC2N, ESPL1, IPPK, ELOVL1, ZSCAN22, ZNF696, NPR1, PIKFYVE, HOXB5, RAN, CLSTN1, CCNB1, CA8, APP, CABYR, VPS4A, RBM6, GRB10, PTCHD1, PGRMC1, RCOR1, PLAA, WDR45B, SPNS1, RNF11, PURB, TMED4, CHP1, ARHGDIA, GAPDH, CTSB, AP2A2, PTPA, NOP9, SCAI, ZEB1, PDCD10, CTDNEP1, PCLO, TOMM40, REEP3, MCUR1, IFNGR2, SLC25A44, EP300, ATP6V0E1, TRPS1, FLNB, MAPKAPK5, KLHL8, MICAL2, DUSP28, AHR, PPP4R2, CDKN1B, PHF20, LASP1, SMC2, SLBP, CCNG1, GFER, CACUL1, LIMD1, G6PC3, COLGALT1, SIAH1, NDRG3, MLLT1, TNFAIP8, CHMP1B, ARHGAP39, ABHD4, PELP1, SURF4, DUSP2, ACOT9, RPS6, WDPCP, KMT2D, PTBP2, THBS1, ELP3, DYNC1H1, SLC7A2, UNC5B, ASXL3, PCDHA12, EDC3, TOMM20, MTHFD1, STYX, GID8, FAM162A, TBC1D9, GTF3C1, GATA3, ZBED3, UBE2J1, MRPS2, ARHGEF10, CASTOR2, ABCF1, RAB13, TNRC6B, CD34, COPA, PCP4L1, RTF1, CYB561A3, PRICKLE1, ANKFY1, FASN, DDX3X, ITPRIPL1, PLEKHA6, CNOT1, BOD1L1, UBE4B, YWHAB, KLF9, PEBP1, PRRC2C, PAK1, PGPEP1, ZNF850, GRB2, DCPS, GNB2, CCSAP, PDZD8, NOA1, USP12, MEX3C, IDE, SBNO1, PRX, RHOH, KATNAL1, SCO1, METTL2B, TDRKH, ANKRD28, ATL2, PAIP2, ROBO2, TSR1, CD44, GPS1, TACO1, BTF3, TGFBR2, DDX19A, NECTIN1, DENR, RAB33B, MEX3A, SETBP1, FGF2, THBS2, CSDE1, PDK3, RBBP8, TUBA1A, STK4, RAB8B, ATP7A, FBXL19, UCK2, NKIRAS2, VPS37C, FMR1, RACK1, XPNPEP3, NISCH, PNPLA2, FUT8, DPP8, KLHL36, ZNF12, COL12A1, HDAC4, GALNT2, CENPO, SKIC8, GNAS, WDR5B, KLHL15, CIAPIN1, ZFAND1, SETD1B, MAP1B, TNIP1, EI24, LRSAM1, C1GALT1C1, PSMB2, SMARCD1, GRIN2A, KNL1, OLR1, PSME3, DMXL1, GPN2, PCDHA10, ADM, ZBTB33, SOCS7, WNK3, E2F2, OSMR, TRMO, REXO1, UBA1, MCC, SANBR, EMC7, MDH2, SLC7A5, GUCD1, GABRB1, ONECUT2, ZNF490, CBX8, LIFR, ZNF35, EIF4G1, COTL1, POGLUT3, HNRNPA0, YY1, PLAAT3, TM9SF3, LRP6, PABPN1, GLP2R, NAA30, AMMECR1L, SPAG9, BMF, CYFIP2, GSK3B, COLEC12, ADD1, KMT2B, LRRC57, POLD3, MAP7, MMP2, LRRC1, NUF2, ESS2, DDX55, TSPAN13, ZEB2, ZMYM3, PCCB, SENP5, CLUH, KCNMB4, ST13, RABGAP1, NUCB2, DNAH9, STX2, NECAB3, GNPTG, KDM6A, GATAD2A, SLC71A2, TSC22D2, CPA4, HECTD2, PEG10, CCSER2, TUG1, RAF1, USH1G, NPTN, MIER3, C19orf47, CRLS1, SPRY4, ARID1A, YWHAE, MAT2A, APOBEC3F, RANBP6, LMBRD2, DDI2, PPP1CA, PIN1, GART, ZNF426, PSMB5, NSUN4, MGRN1, MOCS3, ZNF141, NCKAP5L, PLD3, FOXM1, SYNGR1, ALDH18A1, SMARCA4, HIF1A, NKAP, SYNE1, NDUFS1, HNRNPA1, AGAP1, ATP5F1B, DHX16, RPS24, STX6, ZCCHC14, ARPC2, DDX17, NANP, USP46, PTPRF, RITA1, LEPROT, FBXL20, FKBP1A, DISC1, LYRM4, TPP1, TFRC, KDM6B, UBE2A, PTX3, FOSL2, NXPH4, MAPRE2, PCDHA2, HES1, EDEM3, ZBTB5, NIPA1, ABCC5, SH3BGRL3, SRD5A1, OAF, ACAA2, AP3M1, FNDC3B, NONO, TCOF1, HACD4, SLC66A3, BAZ1B, SRSF2, ELF3, RPL4, SEPTIN2, ZNF280D, RRP1B, ATXN2L, STMN1, TSC22D4, POLR2B, GIPC1, IFNAR1, ATP5MF-PTCD1, CDC14B, SPAG5, SVOP, CDC25C, CDC45, HERC1, NHSL1, CHERP, PIK3R1, SEMA3F, PPP1R14C, WIPI2, EIF1, LONP2, TXNIP, PCGF3, ARF4, FNBP1, E2F3, NCEH1, HECTD1, RETSAT, ZNF708, NES, KMT5A, SFN, HEXA, CSTF1, PEDS1, TMEM170A, PDGFRB, FGFR1, PLPP6, SATB2, ZNF584, RPS6KA5, MED26, SDC1, CAMKK2, TESK2, ZKSCAN8, CBX5, VIM, UQCRB, ANKRD12, CNOT6, ARHGEF18, PEX19, CSK, EIF3K, RPLP0, TNKS2, CPEB4, BACE1, CAMKK1, KIF1B, BCR, ERP29, AP2B1, ATRX, LIF, XPC, STIM1, XPR1, NF1, MARVELD1, HSDL1, PIP4K2C, TMEM91, VKORC1L1, SON, ZNF256, SMS, H2BC4, ENDOD1, ATXN2, AGO2, KLF5, CAD, SOCS3, RIF1, USP25, AKR1B1, STAU1, CCT6A, NOB1, TECR, TBX2, MDFIC, TM4SF1, MTFR1, SFT2D2, PEX1, BMPR1A, RAB7A, FAM241A, GCN1, ACAT1, SLC25A1, RAI1, MIGA2, SMU1, SLCO4C1, ZZZ3, HIVEP3, PIGB, SF3B3, DST, ITPRIPL2, RUNDC3B, YRDC, TMEM132B, BCL2L1, LINGO2, SETD3, ADRM1, MEX3D, HNRNPA1L2, SLC10A3, EXOC8, CCDC127, PCNP, RNF19B, SPCS3, ANKRD52, PHF12, OPTN, RAB1A, WDR70, CBX6, DENND6A, MAP3K2, CAPZA1, NT5DC2, FSIP2, SALL1, STEAP2, CCN1, NFIB, SMYD4, SLC1A2, LGALS8, KPNB1, HAUS3, RYBP, CYB5R3, SCAMP4, BLCAP, OSTF1, ANAPC5, KLF2, OGT, TMEM127, CUX1, CCPG1, ZMIZ2, PSMC1, SLC25A36, RRP36, MATR3, PLAGL2, PKM, CERK, OCRL, PACS1, BECN1, DLG5, ARL5A, POGZ, SAT1, FBXW2, WASF2, IRF2BP2, REST, USP10, RNFT2, PAGR1, PLK1, CCDC43, GDI2, GTF2E1, ATP5MC1, ANKRD50, EXO1, FRMD4B, ZFP14, FARSA, RSBN1L, UBN2, PRR14L, UBE2N, BAIAP2, ARID3B, POLR2A, BRD2, LYSMD1, RHEB, RPL11, AKT3, MGAT1, ERBB4, CDH3, RPLP1, DYRK1B, CTCF, FEM1A, ZBTB46, UFC1, SCML2, CREBZF, GIGYF2, RMDN3, TIMM8A, PDIK1L, ILK, ABHD3, BTLA, CEP55, TRAF3IP2, SACK1H, PTEN, PALM2AKAP2, SKI, RREB1, ABLIM1, CCDC71, MXRA7, RDH10, DERL2, HSP90B1, PTPRG, BACE2, TSC22D3, RESF1, TMOD3, ATN1, SLC39A14, MANEAL, MRPS16, TTC7B, KIF3A, HDGF, QPCTL, ADIPOQ, SIRT1, GNAI2, PCDHA11, NMNAT2, ARRB2, AKT2, NARF, RPL37, ANO5, AGL, USP5, IL6, CASP3, ARPP19, NOP2, REEP4, MMS22L, EEF1A2, CDH7, PRR3, ETS1, ARL8A, LDHB, C6orf89, SPATS2L, PXK, TMCC1, PLCXD1, ARF1, TBC1D24, ERVMER34-1, DVL1, TRMT2A, MSMO1, MYO1C, MARCHF7, KANK2, UTP6, ZNF275, MYOM2, EIF3D, RANBP3, UTRN, PHLDB2, KRR1, ATF7IP, KEAP1, ALG9, HMGB1, STMN3, ZNF236, BCLAF1, PLP2, ZSCAN25, LYN, KIAA2013, STARD7, ATMIN, F11R, C8orf33, ATG9A, ATXN7, MYLK, COX15, FN1, MKI67, NUCKS1, CDK16, ATP2A2, FRMD8, POLG, PFN1, NCKIPSD, PNPLA6, JADE1, TMEM43, ABL1, PEX26, KXD1, CDKN1A, IQCE, JADE2, ZBTB20, NFKB1, CISD3, ADCY9, CHMP7, LRP1, DDIT4, ADH5, RPS2, AGPAT3, KIF1A, TTLL12, RFFL, RUNX1T1, GNE, C5orf22, TRPV1, KCTD21, MARVELD2, NEDD4L, NUCLEOLIN, CUL4A, NEURL1B, FXN, ACTN4, GRM3, HELZ, ASPH, ADSL, GDI1, AP1B1, DNAJA4, GATAD2B, TMEM11, RB1, GNPNAT1, FEM1B, IRGQ, CHORDC1, INTS7, POLR2L, PARVB, AVL9, LMNB2, PTBP3, PHC2, PPTC7, ARSB, PARP2, UTP11, PSMG1, POFUT4, PCDHA7, GALNT3, MRAS, NOS3, KPNA5, HEATR5A, COQ10B, NCK1, TRPM7, NCAM2, H1-4, ZC3H12A, ELAVL1, CKB, MPHOSPH8, TBC1D22A, LAT2, VANGL1, ATM, SLX4, NRXN3, JAK1, AGO1, NUP35, VEGFA, DDX23, PDGFRA, FAM234B, VGF, SSR1, CAPNS1, PKNOX1, PNRC2, NCR3LG1, OGFR, CCND1, PLEC, SIRT3, SPOUT1, MDM2, PRKAA2, USP21, ATP11A, RTL6, RNF4, ZNF641, TMEM14C, MAPK10, LDLR, GTF2H3, APOL6, UBTF, PDPR, NUP155, TUB, TRIM33, CLSPN, ATXN7L3B, ZNF264, ATXN3, APAF1, EMC1, COX10, KIF21A, VGLL4, RCC2, WBP2, NDEL1, MRPS23, MGMT, MAP3K9, SLCO3A1, TOR4A, SLC25A46, STX16, DGKE, RIPOR1, KHSRP, PCMTD2
Column: Datasheet1.xlsx-S7-Unnamed_3

Paper: PMC12901467 (part 1 of 2)
